Paper: PMC8252845 (part 11 of 57)
Gene lists read by software from the paper's tables and supplementary files (Rummagene). Names were converted to human gene symbols, whatever the organism studied; row order is not kept.

Column: mmc5.xlsx-TotalGO-Unnamed_48
Caption: Multimedia component 5
Genes (760): PICALM, POLD1, SPARC, MYCN, MBD2, MSH2, SERPINI1, UCP2, ABCA1, BAX, PCK1, LEFTY2, BMP2, RGS2, CBL, MYO10, HOXB5, PIM3, FGF8, RAD21, GJA1, SNAI2, CCL2, PTK2B, ERBB2, MALT1, RYR3, ITGA6, FCGR2B, STAT1, CD44, ATF4, PRDM1, PRKDC, PTPN9, NEO1, BAMBI, TGFB2, AKT2, PAM, RUNX2, YY1, CDC27, GNA13, E2F5, TGFBR1, KLF4, DCUN1D2, SMURF1, CAMK2D, FGFR2, NTRK3, RAB1B, ICOSLG, PXDN, NF1, SOCS3, EGLN1, ANGPTL4, SDCBP, TACC1, TNFRSF12A, SPI1, MAP2K3, VHL, CASP3, GPD1L, PPM1A, PAK2, CCNA2, ICAM1, PEA15, ALK, TNFAIP1, EGR2, CYBB, SOCS4, PDGFC, TERT, CXCR4, HTR1B, NOD2, ARL5A, MAPK7, PPIF, ZIC3, APOC3, PDGFRA, CACNA1C, IL18, WNT7A, ARHGEF2, KRAS, PKNOX1, CAPRIN1, PRKCD, TRAF4, GLI1, PPARG, TRAK1, MCAM, CD24, ZEB1, SYT1, OTUB1, PTPN2, DPYSL2, SMAD7, PRKCZ, CDKN1A, CCL22, IKBKE, DLL1, ABCG2, FOXP1, NR1H4, HDAC1, PTEN, CHUK, ROS1, NOTCH2, MAP3K1, SRC, FOXE1, CYLD, LAMTOR5, IRF9, CD151, TFPI2, ITCH, VEGFA, PMEPA1, ANK2, NAIP, NPC1, CCN1, TRAF6, FOXA1, CYP7B1, YES1, HAS2, PTP4A3, S100B, NARS1, ROCK1, DOCK3, DNM1L, MAP3K5, DKK1, ZFP36, RHOB, HOXC13, TLR7, CDKN2B, ATG4A, ULK1, PHC2, APOE, BDNF, COL3A1, SHANK2, DNMT1, PIK3C2A, JAK1, L1CAM, WNT4, MMP15, MEIS1, MITF, AGPAT2, FZD3, IL6, DAPK2, ATG5, PIK3CA, TIMP2, CDK19, TXN2, SALL4, CCNF, FLI1, RNF2, CAPNS1, GPD1, MMP24, IGF2BP3, SNX6, CYP8B1, CCNE2, UBQLN1, CDC25A, PRKD1, IL13, FGG, HPGD, EIF4E, PITX1, CAMK2G, DKK3, SIRT6, NEDD4L, TNFRSF11A, BRCA2, BMP7, CDKN2A, IGFBP3, MTA1, IGFBP5, PDGFRB, SOCS1, PRDX6, PKD2, INPP5J, CHRM1, ACTB, CCNT1, ING5, LIN28A, MAPK14, RIN2, BTK, ARID2, METTL3, MYLK, COL5A1, ANG, KDM3A, MDM2, TCF7, EED, TNKS2, SRGAP2, RAB10, TP53, CYP7A1, JUND, ERBIN, DOCK1, PLXNB1, TUSC2, TACSTD2, DNMT3A, TBCA, BRD7, RAB1A, MTPN, GPM6B, RARB, SOX7, PBX1, STUB1, KAT2B, PKIA, KSR1, COTL1, RPL11, CCNB1, RBBP8, SMARCC1, SMO, PTCH1, CAB39, FAS, CCNE1, LRP1, LAMC1, SET, MAD2L1, ARF4, STAT3, TCF3, FKBP1B, MYLIP, TPM1, RORA, FHIT, LIF, AXIN2, RAPGEF2, PAX8, CPT1A, IRS2, MET, HOXD8, LAMP1, NCAM1, NFKB1, CCL20, MAP3K12, GNAI1, GLI3, IQGAP1, PSME3, GAPDH, FBXO11, MAPK8, SYK, CHGA, SCARB1, MAZ, RAB18, P2RX5, MAGI2, CKAP5, TP53INP1, TNF, CYP11B2, CASP8, TFF1, ANXA1, CDC42, E2F3, NR4A3, CDK16, GSTP1, RAC1, ELN, RAB23, TNFSF10, MAPK3, KLF6, SP1, FADD, PIKFYVE, DAXX, SFRP1, ANXA2, BCL2, SHC1, CIT, BCL10, LDHA, TCF21, THBS1, TNFAIP3, RAP1B, CDX2, MAP3K7, LRRC59, FASLG, WWP1, XIAP, THRB, HRAS, FASN, TAB2, SMAD5, PPP2R1B, SLC16A1, CDK2, HSPA8, HDAC9, CCL1, S100A8, IFI27, PTK2, IL1B, IGF1, BCL2L1, CLOCK, HDAC8, ITGB3, FOXN3, CTBP1, SMAD4, RBL2, PARD6A, CD68, RELA, CCN2, TRAF2, JAK3, ATG2B, FGFR1, HOXB7, MASTL, ABCC2, STAT5A, BCL2L11, MEOX2, MCC, CCDC88A, BTRC, PDCD4, FGB, TAB1, GMNN, CYP2J2, RXRA, PSMD9, E2F1, RND3, PLK1, TBPL1, WNT3A, ITGA9, CDK6, ILK, IRF2, SAMHD1, MAP2K7, PDGFB, CDKN1B, NTN4, ERBB3, RASGRP1, NOS3, IMPDH1, AKT1, SFRP2, ATM, CCR6, BMPR1A, JPH2, PIAS1, HLA-G, GATA3, TGFA, FGFRL1, CXCL12, FANCA, TIMP3, PAX6, CDKN2C, EDN1, USP14, CREG1, RPS6KB1, APAF1, TREM2, LGR4, FGA, KLF2, RFX6, EYA1, FOSL1, MCL1, HES1, ERN1, LIMK1, SLC1A2, COL5A3, CALCR, PKP4, ONECUT2, HOXA7, SPRED1, SKI, HBP1, UBE2C, FZD5, ADCY6, MMP7, FOXP3, ERCC2, TRADD, TBXA2R, TRIM8, BUB1, EZH2, GNAI2, RB1, RDH10, HMGB1, SLC6A4, CARD11, ACVR1, TBK1, CDH2, TOB2, TLR2, MLH1, PPP2R2A, CTNNBIP1, RAD23B, RTN4, PCGF2, JADE1, TICAM2, GSR, TNIP2, GADD45A, TRAPPC2, PIK3CG, ZFPM2, SLC2A4, PROX1, CHEK1, SFRP4, NTF3, ANK3, RAB5A, APC, GDNF, EGF, PIK3CD, IL10, CCNT2, TNFSF12, IRF1, TFPI, AGTR1, PSMA3, ARL15, SOD1, BECN1, DEFB1, NR3C1, IFNAR1, ARID3A, CXCL10, SLC2A1, AKT3, NFATC3, MYB, CDH1, FBXW7, CSF1R, LNX2, PRKCE, ARHGDIB, DRD1, TGFBR2, SETDB1, SOX9, LTF, ESR1, LDLR, PCNA, SIRT2, REST, KDM4A, KDM5B, HIF1A, MYC, ABCB1, MEF2C, EIF3J, INPP5D, IL12A, NID1, SNCA, FKBP5, AHR, LRP6, BMPR2, SOX4, IRF7, ARFIP1, EGFR, FGFR3, SLC26A3, LIN7C, PIK3CB, NANOG, PPARA, KIT, PALS1, SLC6A3, SNAI1, TRIM68, CDC7, FGF2, DDR1, HSPA1B, BCL9, KCNH2, PPARGC1A, JUN, BTG1, GREM1, VPS35L, MSH6, JAK2, WT1, PTGS2, G6PC1, OXTR, BMP1, PLAG1, SKP2, EP300, SIAH1, HMGB2, PRKAR1A, MXD1, EPHA2, CREB1, PIK3R2, TLR4, CDK4, BBC3, CCL7, EIF4A1, H2AX, CCR1, STX1A, SDC4, SMAD3, FOXC1, LDOC1, ABL1, APP, UBE2N, USF2, DUSP1, SLC7A5, ADAM10, LEF1, RAD51, BTG2, MTFP1, ADAMTS6, HECTD2, MAP3K8, IL4, BMAL1, BMPR1B, NDRG2, GPNMB, EFNA3, TRIM24, BRCA1, SEC24D, GRB2, DAB2, ROBO1, MCM8, ABCB11, IKBKB, DVL1, PAK4, PSMD10, PDGFA, ZFP42, ATXN1, FOS, BCL6, INHBB, SUZ12, CCND1, RAB14, IL33R, HMGCR, AGO2, MRE11, RAN, SEL1L, RAB12, DMAC2L, SPRY2, ACTG1, PLAT, BIRC7, STC2, SATB1, FRAT1, SPP1, RET, SPRY1, DDIT4, TIAM1, BCL11A, PRKCH, NKD1, ING1, PRKACB, CCND3, XRCC5, RHOA, TAF9B, IGF1R, GCSAM, MMP9, HOXA10, TLR3, SMAD2, ITPR1, BMI1, SOX6, STAT5B, DERL1, PLAUR, CASR, CAV1, CEBPB, ANLN, TRAF7, TSG101, MTDH, IFITM5, TP73, FOXO1, PIK3R1, YWHAZ, DAPK1, NASP, CBLB, GLUL, ATG7, ARPC5, SYNCRIP, LOXL2, MEN1, USP13, AXL, ACKR3, STK11, PAK1, NOTCH1, PIM1, PTGER4, CD274, MAP3K10, HUWE1, TWIST1, HK2, PATZ1, MYADM, SOD2, CTNNB1, KLB, GALNT7, ACTR2, PCBP2, JMY, IRS1, MTSS1, ERBB4, MPL, CLTC, SRF, HNRNPU, MAP3K9, MMP14, MTOR, MAPK9, CCL5, CD40, TRIB3, TNFRSF10B, PTPN11, RORC, QKI, PKD1, HTR2C, TAF10, CUL2, SPRED2, GSK3B, GNAI3, ARPC3, NPAT, BNIP3, DUSP2, SAP30L, EEF2K, ADAR, IFNB1, FLOT2

Column: mmc5.xlsx-TotalGO-Unnamed_49
Caption: Multimedia component 5
Genes (737): PCBP2, NCKAP1, TRAF6, HMGB1, JUND, PTK2B, PRKD1, SET, SLC2A1, HIF1A, ATG5, MAPK7, PLAG1, PKN2, SOCS2, GNAI1, IGFBP5, INSIG1, CDKN1A, SOX4, JAK2, SPHK1, MECOM, MEF2C, CXCL8, TP53INP1, SDC4, APOC3, PIAS3, CENPF, CAB39, EYA1, USF2, HLA-G, TNKS2, PKP4, SLC6A3, FOXC1, YOD1, ATG7, SRGAP2, RPS6KB1, DNM1L, FLOT1, SLC6A4, RAB5A, MAPK14, MMP14, TGFB2, TNFRSF10B, NRP2, ROCK1, WNT1, FOS, ZAP70, TNFAIP1, IL13RA1, INHBB, PPARA, XRCC5, RELA, ROBO1, YWHAG, RET, BMP2, MCL1, MLH1, PRKCD, SNAI2, KDR, CACNB3, ABCC2, CXCL2, MYH9, PIK3CD, BTK, SP1, SPRED1, KDM5B, ATM, NFKBIA, SLC11A2, ACTB, MAPK8, SULT2A1, ANK2, EGLN3, SRR, TBK1, IGF1R, GPS1, MBD2, DVL1, PRKACB, MFN2, GADD45A, NPNT, KLF2, LRP1, CCND1, PIAS1, MEF2D, SNX19, ANKH, LAMTOR5, IL4, HOXB7, KAT2B, NOD2, BBC3, TOPORS, ANAPC1, STIM1, CTNNBIP1, CCL1, CCNE2, CXCL10, ANGPTL4, ATAD2, XPA, BCL2L2, CXCL12, BMP1, CYP11B2, TLR2, FGF2, CDH2, TNK2, BMPR2, CCL2, EGF, COL5A1, NBN, IGF2, ABL1, S100A9, TSG101, KIT, NTRK2, PRDX6, MDM4, IRS1, ITGB1, GRB2, TEX261, JAG1, MET, CYBB, NABP1, RASGRP1, GPR137B, COL4A2, VSNL1, ILK, CSF1, KDM6B, MAP2K7, TRAF4, REST, IMPDH2, IL1B, NCOR1, FOXA1, MAD2L1, S100A8, IL34, PROP1, ENG, MAP2K1, TNIP2, GCFC2, APOE, PAK1, TGFB1, BGLAP, PIK3CB, ETS1, HDAC4, GSK3B, PTPN11, CDH1, LGALS9, SMAD1, GLUL, WNK1, PGR, PRKG1, RABEP1, NRAS, VPS4B, RUNX2, PRKDC, FAS, INPP5J, POMC, ZEB1, RAB1A, NEO1, LRP6, PSMD10, YBX1, NOX4, TERF1, SHANK2, HNRNPD, BASP1, PIK3C2A, HDAC9, CDC25A, SAPCD2, CD24, PIK3CA, YY1, ERBB4, LCORL, E2F2, RARB, GDF5, TRIM71, ADAM12, LAMP1, PIK3R1, CCNA2, TNFSF10, FCGR2B, ACSL4, PRDX3, TRADD, SPI1, BCL2, CASP3, GNA13, VLDLR, CCL7, PDGFA, CCN2, TBPL1, FASN, DKK1, SNCA, TP63, RORA, TXNIP, SYK, SOCS1, PRKCE, RAP1B, FAF1, PAX3, MSH2, DGUOK, NAMPT, FSCN1, CRKL, ULBP2, SMAD4, MYC, IFNB1, MMP9, COL3A1, TFAP2A, COTL1, HOXA10, INPP4B, HMGA2, MTOR, RDH10, KRT5, FKBP1B, MTHFR, ZEB2, CCND3, CCR6, GLI3, FASLG, CCNT1, NOTCH2, VAMP2, IRAK1, RHOA, VEGFA, AKT1, NAIP, LIN7C, CTNNB1, CAMK2G, PPP2R5E, MMP15, EIF4A2, SMARCA4, CHGA, ACVR1C, SPRY1, VEGFC, CPD, PRKCZ, CHUK, VPS18, CYP2C8, TET1, VMP1, TWIST1, TIMP2, HMGCR, RICTOR, CSF1R, SFRP2, SLC2A4, SOCS6, PSMA3, FOXO1, MAP3K7, CDK1, ANG, FADD, TCF21, LAMC2, HIPK3, STAT6, MASTL, ANXA2, NPTX1, EGFR, VHL, METTL3, CDK4, BCL2L10, SRGAP1, SECISBP2, TRIM32, HES1, SKP2, TFPI, SIRT6, SMAD7, EIF2S3, CDKN2B, FGFR3, SPAG9, TPM1, TTK, RAB10, TGFA, MCAM, WNT10A, NR3C1, ACVR1B, COPS8, ERCC8, LIF, PDGFB, HMGB2, CASR, BTG2, PODXL, CDKN1B, AKT2, DTL, CCNB1, EEF1A2, CYLD, ATG4A, UBE2C, SIRT2, GLI1, IRS2, WWC1, UBE2A, TAB2, FURIN, RB1, FZD5, MALT1, DOCK7, APOA5, PPP2R1B, PGRMC1, OSTF1, JAK1, FBXW7, UBQLN1, YAP1, CRIM1, IRF2, PDGFRA, STUB1, MMP1, COMMD1, EP300, CERS2, NANOG, ERBB3, IL10, NLN, MAPK9, CASP8, CCNL1, ITGA9, GDNF, RAPGEF2, MUC1, NR2E1, CCNE1, CTCF, DRD1, MAP3K8, UQCRFS1, ASZ1, KCNN4, NR1H4, CAV1, RHEB, RAC1, PIKFYVE, LZTS1, FOXP3, RNASEL, PAX8, AGTR1, ABCB11, IGF1, TERT, RHOC, TICAM1, CISH, EEF2K, IQGAP1, SMAD3, BRAP, DMD, FOXO4, CDH5, PDGFRB, IRF7, MDM2, HOXA5, VCAN, NEDD4L, KDM2A, HECTD2, PPP1CC, ESRRA, HDAC2, GJA1, ITPR1, TRIM8, PLAUR, LEF1, JADE1, HRAS, FGFR2, NEFL, MFAP4, RDX, RRAS, INPP5F, ESR1, PRDX1, WT1, BCL10, AURKB, MAGEA3, CUL2, HIPK1, MSLN, TBXT, TGFB3, RAB1B, IL6R, SOX9, ID2, STK11, DHFR, NF1, FGA, CDK2, WNT4, ARPC5, LOX, FGF7, SLC1A1, BRD7, NR4A3, PROX1, DAXX, STAT1, CDC7, IL6, PRKAB1, HDAC6, SIAH1, CAMK2D, MMP24, ANK3, FOXO3, LPL, IRF1, CD274, PTPRF, SFRP1, POSTN, ACVR1, DUSP10, EIF2S1, ITGA6, FZD6, TOB2, MAZ, HNRNPU, XIAP, NTF3, DAPK3, RCOR1, FOXG1, BIRC5, DKK3, GPNMB, MAP3K9, TUSC2, ATP5F1B, SIX2, BMP6, SDCBP, HSPG2, NR4A2, BCL11A, MAPK3, STOML2, TGFBR1, DET1, ALCAM, TNFAIP3, SMAD2, PEA15, MGMT, RAD21, TRAF2, BMP7, JARID2, PTGER4, PEBP1, HOXA7, ARID1A, CALCR, ITGB3, TSHZ3, DOCK1, TCF3, LSP1, PTK2, TAF10, BCL2L1, SLC1A2, ARNT, CHEK1, DAPK2, ABCG2, ATF3, BECN1, MAGI2, FHIT, GRIA2, SCARB1, PRKAR1A, JPH2, PPARG, CCL5, CDC27, ARL6IP5, PBX1, NR5A2, NOTCH3, EPAS1, SDC1, USP14, STAT5B, PRKCB, PALS1, CTHRC1, CACNB2, IFNG, ASF1B, PPARGC1A, TP73, NOS3, SRSF1, SOD1, ANXA1, RAN, NPC1, CD44, JUNB, TFPI2, TIAM1, IL13, KMT5A, P2RX5, CCDC88A, RNF2, SLC26A3, THBS1, PIM1, FMR1, CA2, EDN1, ERBB2, APP, CAPRIN1, IFITM5, ICAM1, EED, MPL, CREB1, RBBP8, EIF4G1, CLDN1, IL33R, PTEN, DUSP2, ABL2, SERPINH1, BDNF, FGFR1, CD40, PCNA, MAP3K10, CLCN3, TP53, HOXC13, MICA, HDAC1, GMNN, CREB5, GRM4, PIK3R3, FUT8, STK4, NR1H3, APOB, SSX2IP, PARD6A, FZD7, RXRA, MAP4K4, CDKN2A, BIRC7, SRCIN1, SRF, APC, TIMP3, PLK1, UBR5, IMPDH1, SATB2, REV1, JAK3, SND1, PDGFC, IMPA1, EGR2, MTPN, BTRC, HIF3A, BCL2L11, TAB3, TNFSF11, NMI, TFRC, TNFRSF12A, CEBPB, GSTP1, RECK, GATA3, NCAN, PRMT5, TNF, ACTG1, DAB2, ZFYVE9, SNAP25, TGFBR2, PLS1, NTRK3, NKX3-1, E2F1, LEFTY2, SRC, BMPR1A, MEN1, BCL6, PPP1R10, GIT1, ANAPC16, RAD23B, NCSTN, NLRC5, ERCC2, HUWE1, S100B, ARHGAP12, SMO, PAK2, COL1A1, RASSF2, CACNA1C, BRCA1, TLR4, BAX, IL12A, VPS35L, PIK3CG, CPEB1, TSPAN1, CDC42, PAX6, MYH2, PTCH1, JUN, SHC1, FBXO31, NOTCH1, PAM, CTBP1, IKBKB, ULK1, PSMD9, FGF8, RPS6KA4, KIDINS220, ZFP36, FLOT2, LTF, KLF4, PLAT, MAP3K14, SLIT3, BACE1

Column: mmc5.xlsx-TotalGO-Unnamed_50
Caption: Multimedia component 5
Genes (740): PAK4, CCNT2, NPNT, PTK2, PRKCZ, JADE1, KCNN4, BECN1, HES1, JAG1, SLC2A4, TIAM1, ATF4, S100A8, ERCC8, EGF, ARPC3, CACNB3, ETV1, OTUB1, MAP3K10, NAMPT, NKX3-1, ADAMTS9, MBD2, KDM3A, LDLR, LDHA, LRRC59, E2F2, SERPINB9, MCL1, TBXA2R, PTPRO, SDCBP, TLR3, IL6, MAP2K1, YES1, ALK, NPC1, TWF1, GCM1, SLC16A1, PTX3, PTGS2, INPP5F, TNFRSF11A, DOCK7, FOXN3, CTNND1, TGFB1, CD40, TRIM68, SCARB1, RBL1, SKI, SLC6A4, KIDINS220, GLI1, SOCS1, ANAPC1, CADM1, IGFBP5, EFEMP2, ADCY6, HNRNPK, CDK19, CAB39, BRCA1, FBXO11, CDH2, TWIST1, YWHAZ, MAP3K7, NFKB1, CCL5, IRS2, SCAI, JUND, L1CAM, E2F6, ACTB, ID2, TFPI2, MAP4K3, SYCP1, VPS18, NLRC5, TNK2, SOX4, PRKACB, MTPN, EP300, IL13, POU5F1, SPRY2, SNAI1, SMAD2, IL10RA, COL5A3, DOCK4, KDM2B, HRAS, SALL4, CCNA2, CCND3, ARL6IP5, ICAM1, GRB10, DAB2, STMN1, CXCL8, PHLPP2, HDAC6, DLC1, PRDX3, CCNF, CSF1, CERS2, KIT, FCGR2B, ACVR1B, FOS, CTNNB1, TP63, MED13, DUSP1, RHOA, CCR1, MSH6, CXCL12, ZAP70, MAP2K3, NR2E1, BNIP3L, SLIT3, PLK1, PRKDC, YAP1, RXRA, HMGA2, ATG5, LAMC2, PRKCE, HOXA9, MYC, WWC1, SPRY1, BMPR1B, APOB, FADD, ITGA5, KLF4, TGFB2, CDX2, FGFR2, GREM1, PPARG, SOX2, TF, FZD3, MAP4K4, MEIS1, APOE, AXL, BMP6, CTNNBIP1, ING4, PIK3R3, ACSL4, CENPF, TGFB3, FGFR3, RELA, CRKL, UBE2A, CCND2, TFPI, RAB10, SHC1, MECP2, NEDD4L, DNM1L, MAF, FSCN1, SRR, RDX, BAX, CEBPB, PIK3CB, HDAC4, PIM1, AKT1, RAN, STK11, MAGEA2, FOXA1, ADAM9, MEOX2, PTPN14, TAGLN2, TRIM24, CDK16, IRS1, FGB, PRKAB1, OSTF1, MAPK7, NASP, TNFSF10, IGF1R, EHD2, NTRK2, PROP1, SNX6, CPEB4, ITCH, TICAM2, TNFRSF12A, TET2, FGF7, MMP3, PLOD3, AKT2, SFRP2, CCL20, PDIA3, ELAVL1, BRCA2, CRTC1, RECK, CSF1R, PTPN11, NTRK3, NFKBIA, HMGB2, USF2, TAP1, LGALS9, BMPR2, TP73, CCL1, MET, NF1, RBFOX2, EGR2, AIP, FGF8, CLOCK, AGO1, RDH10, LIF, SOCS4, IL4, SPARC, MMP14, TRIM8, ZEB1, CDK6, SSRP1, ETS2, BCL2L11, SOD1, MFN2, MAPK3, RAD50, PRMT5, FGA, SIAH1, VEGFA, PPARGC1A, TRAF2, RHO, ABL1, SRCIN1, CARM1, RAB13, CTBP1, LRP6, IGF2, STIM1, AGTR1, PIKFYVE, GNA13, PLXNC1, AR, CCR6, PATZ1, DNMT3B, MAZ, GADD45A, ARHGAP5, DEFB1, PAK1, ROCK1, USP13, TFRC, SREBF1, ESRRA, TP53BP2, FBXW7, BTG1, TCF7, NBN, GATA6, AHR, ULK1, PDGFC, JCHAIN, S100A9, NEFL, PIK3R1, FLOT2, NR1H3, ASZ1, ITPR1, GRSF1, HBP1, LAMP1, CLDN1, LRP1, JAK1, CD44, IGF2BP2, ID1, FANCA, LPL, SMAD5, SUZ12, MAPK14, HSPG2, NOTCH3, NCOA3, POR, GPNMB, METTL3, COMMD1, MAPK9, JUNB, TRAF6, HOXB5, CHRM1, NOTCH1, VEGFC, PCBP2, RAPGEF2, MDM2, ACTG1, YY1, DDAH1, DMAC2L, NR4A2, SETD2, ARNT, TLR7, RHOB, ABCB11, RHEB, ACVR1, CYP7B1, MYO10, SMO, NR1H4, ATM, PPM1D, GSTP1, PRDX6, FOXP1, PTK2B, CPD, SNAP25, NR3C1, MCM2, CPEB3, EGFR, MMP9, GDNF, ERBB4, ITGA6, RAD23B, NUMB, PDLIM7, ILF2, ESR1, SMAD3, ADAR, HIPK1, HNRNPD, APP, ZIC3, LIMK1, GRB2, NOS3, IRF1, RAB11FIP1, IL10, BCL2, RASGRP1, COL1A1, ITGB1, GJA1, RB1, PLAG1, ANK3, SEL1L, EGLN1, TGFA, MEF2C, CASP3, PRDX1, SP7, SLC5A5, PIK3R2, CYBB, NCAM1, DUSP2, WNT7A, CD274, FOXO1, TNKS2, CDKN2A, ABCC2, AURKB, KLF2, APOA5, SRC, PCNA, PICALM, UBE2N, CCN2, REL, ADAM10, G6PC1, NRAS, GDF5, INPP5D, APAF1, UBE2I, SAPCD2, FOXG1, LTF, CCL7, WNT4, DOCK3, TRAF3, FGF2, SIVA1, NOD2, COL5A1, CDK4, WNK1, TLR2, CYP2C19, XRCC5, IL1B, HDAC2, CCNT1, PRKCB, SFRP4, DLL1, PRDM1, BIRC5, TNF, CCL2, CCND1, TNFSF13, ARID3A, DPYSL2, NDRG2, DERL1, IFNAR1, CHGA, HIF3A, BCL2L1, IFNG, CACNA1C, MUC1, PSMD9, POLE3, DOCK5, RAC1, PTCH1, TAF9B, CXCR4, LOXL2, PKD1, APOC3, PDGFRB, AGO2, BTRC, MRE11, TCF21, TRAK1, NODAL, FKBP1B, PEA15, PER1, BTG3, NCSTN, HMGCR, SH3GL2, KAT2B, AMOT, RND3, TGFBR2, HSPA8, RAB24, IKBKE, KIF23, WNT1, FLOT1, PGRMC1, TRIM32, PRKD1, RUNX1, CCN1, VCAN, NOTCH2, CCNB1, CDK1, CDKN1C, CASR, MICA, ZEB2, SRF, MAP3K8, WNT3A, RAB5B, MAPK8, TP53INP1, ANG, INPP5J, REV1, RGS2, CXCR2, MAP3K12, ERCC2, E2F5, CXCL10, JUN, CYLD, PTPRD, RAF1, PKD2, ACVR1C, MLH1, PBX1, TRIB3, CNR1, GSK3B, VPS4B, SAP30L, KLF13, PLAT, TYMS, TGFBR1, PPP1CC, CDKN1B, PTEN, SLC1A2, TIMP1, STK4, CARD11, GALNT7, ANAPC16, GMNN, NPTX1, DAPK2, EYA1, CD1C, CDK2, ANXA2, ATG7, AKT3, PDGFA, PIK3C2A, UBR5, EFNA3, SRGAP2, POLD1, RAB23, GIT1, IFNB1, PTGER4, ESR2, DYRK2, VLDLR, ITGA9, HIPK3, BMPR1A, DGUOK, TNFAIP1, SOX9, PDGFRA, TLR4, CD24, RAB5A, GATA3, DRD1, MYD88, CLCN3, KRAS, NANOG, EEF1A2, BCL9, TSG101, HOXA10, BNIP2, TFAP2A, FOXC1, PDCD10, TICAM1, STAT3, TP53, YWHAG, ANXA1, CTCF, PHLPP1, RTN4, MEF2D, LEF1, HAS2, VHL, MYLIP, SRSF11, EPHA2, NOX4, CASP8, HOXB8, CAV1, GNAI1, PRKAA1, FASLG, HTR2C, FBXO31, MYCN, DUSP10, S1PR1, MAP2K7, HMGA1, TXN2, FZD7, MMP24, THBS1, RPL11, PROS1, TGM2, TERT, BMI1, MYB, FGFRL1, TCL1A, EGLN3, BCL2L10, SNX19, PAX6, BUB1, SMAD7, FGG, PROX1, PXDN, EDN1, ARHGEF2, RBBP8, SOD3, IRAK1, CXCL5, MFAP4, PAK2, TCF3, VDAC1, PIAS1, SMURF1, FRZB, JAK3, DVL1, TNFSF11, SMAD4, PKP4, TUSC2, MXD1, CAMK2G, PPARA, RASA1, BTK, CDKN1A, POU4F2, HIF1A, SLC2A1, PAX3, HMGB1, SOX6, SNCA, JAK2, VAC14, PDLIM5, CUL2, MEF2A, CLU, PBRM1, SRGAP1, SYK, GLI3, HIF1AN, PTPN1, FGFR1, FOXO4, EEF2K, OXTR, TSHZ3, NRP2, OLR1, PIK3CD, SIRT6, CCDC88A, SPAG9, SDC4, TDG, SH2B1, VPS35L, SIRT2, GPC3, WT1, BMP1, NR0B1, RPTOR, MSH2, RPS6KB1, RAB15, MMP15, CDH1, MTOR, NEO1, HOXC13, DLL4, IGF1, RHOC, IQGAP1, PRKAR1A

Column: mmc5.xlsx-TotalGO-Unnamed_51
Caption: Multimedia component 5
Genes (741): PIK3CB, SPRED1, RAD23B, MTA2, ATXN1, PPARG, FBN1, HRAS, JAG1, HES1, MECOM, SERPINB5, IL17RB, GPS1, PTEN, CYP2J2, CBL, OLFM4, ABCA1, CD40, HOXC13, SNAI1, PTK2B, ITGB3, BAX, VEGFA, ITGB8, FRZB, GPM6B, CDK4, ANK2, ERBB2, NR3C1, AHR, ATF4, ANXA1, DUSP2, PIK3CA, NKX3-1, KLF15, RAP1B, S100A8, ROBO1, IGF1, FOSL1, SHC1, MMP16, ITGB1, NR4A2, CASR, GLI3, TOPORS, GATA3, ARHGEF2, KMT5A, GREM1, FOXO4, MYLK, HPGD, RET, POU5F1, ICOSLG, DAB2, CD68, RB1, CEP41, LIF, MTA1, HNF4A, CPD, CARD11, HMGCR, GRIA2, STK11, BIRC7, MAP2K1, KIF1B, ZFPM2, GPD1L, ECHS1, NCOA1, CHEK1, MAP4K3, MRPL18, KCNN4, ACTR2, CCNE1, NET1, NPC1, IL10RA, DMTF1, LEF1, CSF1, CDKN2A, HOXA7, MITF, BBC3, ANLN, SAMHD1, LOX, BNIP3, TP63, CTNND1, BIRC5, SATB2, BTK, WNT3A, PHC2, SMAD3, CYP11B2, TOMM20, EGLN1, RUNX2, BDNF, NAMPT, THBS1, SET, NOTCH1, NFKBIA, MAP2K7, CXCR2, TP53INP1, RELA, FOXA1, RAPGEF2, PSMA3, PRKCE, HLA-G, CDKN1B, NEDD4L, CXCL5, CSF1R, RAB23, RRAS2, LEFTY2, BCL10, ABL2, SLC6A4, STAT3, ETS1, ILK, COL1A1, DAPK1, LTF, GSTP1, MAGEA2, IQGAP1, HIPK3, FLOT1, ERBB3, CLOCK, EEF2K, PITX1, WT1, WNT4, TGFB1, MYO10, HDAC2, CCL1, RPTOR, RAC1, WNT10A, CDC42, SIRT2, SYK, PIK3C2A, GRB10, FLOT2, HOXB8, ARIH2, GOLT1A, COL5A3, PRKCB, CRTC1, CDKN1A, GAPDH, FOXO3, MAPK7, ABCC1, FRAT1, DPYSL2, INPP4B, KDR, KLF4, LRP1, NTRK2, FLI1, RASGRP1, HOXA5, KIF26B, VDAC1, MMP14, NKIRAS2, TPM1, BMPR1A, FOXF2, ALK, NAA10, SMC1A, TMEM64, GADD45A, HDAC8, ARHGEF19, POU4F2, RASSF2, ATG16L1, TNFSF11, REST, TNFRSF11A, MYADM, GLI1, TLR7, IL34, RASSF5, SLC2A1, IFNG, BCL11A, PBX1, CADM1, TCF3, PIKFYVE, PIM3, PTPN2, EGFR, FGG, METTL3, GCM1, RAN, RAB13, IL4, RAF1, ISCU, FGF2, MEIS1, ACLY, CCN1, INPP5D, CTNNB1, NR4A3, TCL1A, PKD1, PLAT, CAPN6, DLC1, IMPDH1, CRIM1, SGPL1, UBR5, PTK2, FOXG1, WEE1, FKBP1B, RAB15, WNT7A, EHD2, SMAD7, PRKAA1, ACKR3, ABCB11, PDGFRB, TNIP2, YY1, MGMT, YAP1, OTUB1, CPT1A, KIDINS220, SPP1, SFRP1, RAB5B, PCDH9, STC2, NLRC5, ZNF561, SPRED2, CCNB1, ARL15, PRKAR1A, VPS18, RGS2, CAMK2D, ICAM1, PIAS1, SLC26A3, TAF10, BMP7, TACSTD2, TIMP1, FGA, SLC22A3, BMP6, SALL4, FGFRL1, MDM2, LIMK1, RORA, RECK, CENPF, COL5A2, APOB, TNFSF13, ESR1, FKBP5, VCAN, TNFRSF10B, GPNMB, MAGEA3, CLTC, CCL2, SDC4, TBXA2R, AURKB, ILF2, HMGB2, BRD7, ABCG2, MMP7, FZD6, SOX9, NLK, DLL1, TSG101, TRIM71, MAP3K9, TGFBR2, DMAC2L, DAPK2, SOX6, DTL, KIT, ZEB1, GRB2, PDGFC, TERF1, PAX6, ARPC3, RYR3, FZD3, PPP1CC, ACSL4, PCBP2, ITPR1, PAK2, APOE, UBQLN1, OSBPL6, SFRP4, UBE2N, EPHA5, STAT5A, FZD5, CXCL10, PTPN11, NMI, NR1H3, WNT1, DRD1, BID, RAB14, AKT2, CASP8, CDK6, IL10, MAP4K4, PMEPA1, DOCK1, EFEMP2, ACVR1B, TRIM8, MYD88, STOML2, PCK1, PAK1, PIM1, MXD1, DMD, ERCC2, NANOG, TNFSF10, LLGL1, ID2, OXTR, CACNB3, JAK2, HUWE1, TCF21, STAT1, YBX1, CCL5, CD151, DUSP10, ZFP36, TFPI2, SRC, PIEZO1, ACVR1, MAP2K3, MCM8, PEBP1, HELLS, DVL1, ARNT, ZEB2, NR2E1, RTN4, RPS6KA4, AXL, ATM, ZAP70, SPRY2, HECW2, PAM, MET, PDGFRA, TLR2, FGFR1, DHX40, GATA6, CBX4, APC, CYP7B1, BCL2L11, PIAS3, PRKG1, SDCBP, RASAL2, JAK3, MAPK9, APP, ESRRA, MCM2, TP73, FBXW7, TP53, PKD2, MEF2A, KDM6B, HBP1, PGR, GSK3B, TRAF3, TRIB3, MBD2, BAP1, ERBB4, TUSC2, MAP3K7, CA2, EI24, SFRP2, HOXA1, MALT1, PRDX6, PICALM, TGM2, STAT6, BTG2, STAT5B, AR, BRCA1, RUNX1, MEF2C, BMPR2, FOS, ADCY9, PPARA, PTGER4, FURIN, RXRA, IRF4, SLC1A2, RARB, ADAR, PPP2R1B, IKBKE, EIF4G1, GATM, PSMD10, PTPRO, PRPS1, TIMP2, JUND, CCND2, RORC, IFNAR1, PDCD4, SOCS4, RICTOR, HDAC4, SP1, RAB18, SCARB1, KAT2B, BUB1, SDC1, USF2, GNA13, BMP2, CNR1, TRIM32, SLC6A3, SMARCD1, TRAF2, MAP3K5, QKI, JADE1, STK4, PTGS2, MSH3, CD1C, CHRM1, SLIT3, ZNRD2, UBE2C, MAP3K1, NODAL, ANK3, HADHB, EIF4A2, SNCA, NOD2, IFIT2, PCNA, CSNK1A1, CTBP1, MTOR, GJA1, MRE11, PAX8, TXNIP, BCL2, DIO1, MAP3K8, CYLD, CCNT1, CDH2, APOA5, HMGB1, PTX3, CASP7, GMNN, CCNA2, H2AX, PRKCD, CDX2, ARL2, NASP, BTRC, TGFB3, HIF1A, IGFBP5, LZTS1, USP14, EYA1, TRAK1, IL17A, CCND1, HOXB7, ENG, CAMK2G, JUN, EIF2S1, SMARCA4, IL6, LPL, KDM5B, SOX2, CDH5, DNM1L, IGFBP3, PRKCZ, MSH2, TGFBR1, SOCS3, KBTBD2, SMAD2, KDM2B, NF1, FAF1, ANXA2, BCL2L1, SPRY3, DAPK3, XPA, IL1B, SEC24D, AQP4, SPAG9, LGALS9, IL12A, LDLR, CXCL8, ATP5F1B, VEGFC, SECISBP2, CUL2, MAFB, PKP4, CXCL12, GNAI3, TBCA, DAXX, AKT1, IRS2, CCR6, FGF8, RPS7, TNFRSF12A, MYC, IGF1R, CLU, SYNCRIP, GDF5, VLDLR, ELAVL1, NEFL, AGTR1, DLL4, SLITRK1, EDN1, ECM1, FASN, SMURF1, TERT, CD274, ATG7, FHIT, TNF, JAK1, S100A9, TREM2, ITCH, JMY, NOS3, FADD, KIF23, HSPA4, GLUL, CDKN1C, EP300, MYO1D, PPARGC1A, SMAD5, CYBB, BCL9, IL33R, CREB1, SLC34A2, CCN2, SOD1, PAK4, RCOR1, STUB1, CYP19A1, NLN, TIAM1, SOD2, CDK1, CTHRC1, TBK1, NFKB1, SETD2, PRKD1, MYH2, HNRNPD, RHOC, EPAS1, GDNF, MAPK14, RAP2A, ELMO2, LRP6, MAP3K10, NR1H4, TF, YWHAG, IRF7, FXN, TICAM1, EGR2, RASA1, AGO4, ANAPC16, LATS2, RHOA, FBXO31, CLDN1, FGF7, CPEB2, TRAF4, PDGFB, GSR, ARHGDIB, MFN2, MAPK8, SOX4, PIK3CD, ANGPTL1, CHD4, HDAC1, ARPC5, CHUK, SMAD4, CRKL, PRKDC, TSPYL2, EGF, E2F1, KDM4A, PIK3R1, IFNB1, DERL1, EZH2, PIK3R2, CCNT2, TNK2, NDST1, KRAS, AGO2, CD226, BNIP3L, PDGFA, HDAC6, HSPA1B, TTK, KLF2, MAPK3, CASP3, SUZ12, SREBF1, CAV1, SMO, TYMS, ABL1, IL18, NOX4, CCN5, HOXB5, ARHGAP5, CASP8AP2, FBXO11

Column: mmc5.xlsx-TotalGO-Unnamed_52
Caption: Multimedia component 5
Genes (723): EPAS1, NR3C1, VDAC1, SLC6A3, HMGB2, FOXM1, ARID4B, ZFPM2, KIT, FBXO8, PIAS1, FGF8, IL4, HIF3A, HAS2, TRADD, ID1, APP, CPEB4, CDKN2C, NTRK2, ELMO2, ITPR1, HMGB1, CCL7, MAP3K12, STAT3, EIF4A2, RAB23, CDH1, SMAD4, PRDX3, CHGA, FGF7, IKBKE, GNAI2, POU5F1, CDH2, SH3GL2, NAMPT, IL13, MEOX2, DOCK7, LDLR, TNFRSF10B, FAS, RAB11FIP1, JAG1, RAB24, EEF1A2, NMI, SMURF1, ABL1, SNAI1, CASR, ANAPC1, CD24, LIF, MAP3K14, NOS3, TGFBI, MYC, MT-CO2, AGTR1, ITGB8, BNIP3, ROBO1, ICAM1, TSHZ3, MSH6, CARM1, BCL2L11, AGO4, MSH2, SLC2A4, CD82, FOXP3, ITGB3, PAK2, TCF3, RAC1, GATA6, TMEM64, MCC, ADAM10, CDK2AP1, TNFAIP1, SPI1, MAPK8, SP1, SALL4, MCM2, ESR2, EGF, MAP4K4, MUC1, PIM1, SOX2, CRIM1, DNMT3A, RPTOR, TYMS, PAK1, GMNN, TAF10, SMO, HOXB8, RBBP8, RBL1, PIK3R1, YES1, GNAI3, NR4A2, HNF4A, HOXD8, PLXNC1, TET3, AURKB, TET1, ANK2, DLL4, RASGRP1, CASP3, DYRK1A, MRGPRF, RET, RB1, CA2, IRAK1, SMARCD1, KDM6B, USP13, EN2, FZD7, TNFRSF11A, CDC27, ABCC2, NFKBIB, IRF1, AXL, ROCK1, ERN1, IRF9, CBL, INPP5F, VPS4B, IL12RB2, PCNA, WNT3A, JUNB, SHANK2, NARS1, IRS2, RYR3, DAB2, VAV3, PHC2, UBE2I, CDKN1C, TP73, RAN, IL10, EIF4G1, RHOB, EGFR, SIAH1, MTDH, BTG2, MSLN, MYCN, WT1, UBE2N, SATB1, MAP3K10, TNFSF11, CASP8, TBC1D8B, HIF1A, PBX3, RHO, PRKCH, CDKN2B, HDAC4, BSG, DLC1, DKK1, EXOSC2, LEFTY2, SCARB1, RASSF2, E2F3, NRAS, WNT1, MFN2, TWIST1, ATXN1, ADRB1, ING4, USF2, ARID2, IFNAR1, PATZ1, NCOR2, ACTG1, LRP6, STAT6, FOXF2, VIM, FAF1, LIMK1, INHBB, HBP1, CCN1, HNRNPD, IL13RA1, ID2, THBS1, COXFA4, SETDB1, SLC26A3, SH3PXD2A, ABCB11, ITCH, CLTC, TERF1, SLC7A6, EHD2, CARD11, NET1, TDG, CD8A, PIK3CA, SAMHD1, TP53, CCNE1, IL18, PLAT, RARB, EEF2K, GNA13, PROX1, ESRRA, LTF, TNF, BRD7, CBX4, PPIB, MAP3K8, HOXB7, CDK16, LIN7C, NODAL, TGFB2, BID, SOX4, APOE, PICALM, FGA, ELAVL1, PA2G4, SFRP1, HIPK1, CTCF, FOSL1, FBXW7, ILK, CSNK1A1, PHLPP2, RBP2, SLC2A1, CDK2, FGG, HOXA7, PKN2, PTGS2, IFNG, QKI, DPYSL2, RGS2, LEF1, NDST1, PGRMC1, GPC3, IL6, S100A8, ACVR1, PPIF, HOXB3, NR1H3, SMARCC1, PLAU, MMP14, SUFU, CCNA1, EIF2S1, BMPR1A, FOXA1, PIAS3, MAPK14, PRDX1, MAP3K1, APOC3, FANCA, STAT5B, RPS7, EYA1, RCOR1, SRF, BCL2L2, GRB2, MCM3, ATR, SET, SPP1, AMOT, L1CAM, PAX6, JAK1, TSPYL2, APAF1, MBD2, RAPGEF2, FOXO3, HLA-G, CBLB, TSG101, IGFBP2, IRF7, TFPI, PTPN11, EIF2S3, EED, RHEB, FADD, ATP5F1B, DVL1, BUB1, BAMBI, NABP1, BTRC, LGALS9, BCL2, COL1A1, KLF15, ESR1, ICOSLG, MLH1, PDGFA, TRAF4, SDC4, TIMP2, ARPC3, BBC3, GNAI1, IL12A, SOCS1, HOXC13, BCL2L10, SPRED2, TOPORS, PBX1, HIF1AN, HNRNPU, TGFB3, SPHK1, IFNB1, RXRA, LRRFIP1, CDK6, CLU, CDKN1A, S100B, SIX2, AMFR, PRKAB1, PRKAR1A, DNMT3B, FASLG, GSR, MEF2C, RAB13, DEDD, AR, CAMK2D, CACNB2, PTPN2, SNAP25, PTPN1, SRCIN1, SHC1, ELF4, ATG4A, ANXA1, PIK3CD, SMAD7, CSF1R, DUSP10, NCSTN, MAPK7, HSPA4, NFKB1, CREB1, FZD5, INSIG1, PIK3R2, INPP5D, STK4, CDC42, PPARGC1A, MEF2D, FOXP1, ETS1, RAB5B, STOML2, METTL3, CRKL, KSR1, RDX, GLI3, ANK3, LRP1, VCAN, FGFR1, FKBP1B, SP7, ROS1, OLFM4, SLC11A2, CCRL2, RUNX3, NCKAP1, SDCBP, CREG1, ANGPTL4, IMPDH1, ARPC5, SIRT2, JAK2, TLR3, LLGL1, TNFSF13B, GSK3B, SLIT3, IL1B, CYP2C8, PTHLH, PEBP1, TP63, SELE, PPP1CC, RORC, BIRC7, CD1C, DOCK5, MDM2, RAB12, CHEK1, BMPR2, CACNA1C, PDCD10, MAPK3, PPM1K, PCBP2, ALDH5A1, IL11, ACTR2, HNRNPK, PAK4, TBXT, CCL5, ENG, BMPR1B, FCGR2B, STAT1, NR1H4, ECM1, REL, TGFA, CAMK2G, IGF1, CAV1, CCR6, NLRC5, TGFBR1, SMAD1, MRE11, HSPA8, CHD4, TRAK1, MAPK9, ATF4, ALOX5, CYP11B2, HOXA5, SRC, SETD2, XIAP, RAB10, BRCA1, TFAP2A, RASAL2, PON1, CHRM1, ARHGEF19, HECTD2, DGUOK, TRAF2, CSF1, COL4A1, CHUK, PTK2B, BCL2L1, BMP7, NR2E1, PSMD10, VEGFA, S100A9, HMGCR, KCNH1, ADAR, CD93, KBTBD2, ATP4A, MTPN, SDCBP2, PRKAA1, SPAG9, KCNH2, TPM1, SMAD2, ARL15, TIMP3, ITGB1, SIRT7, DEFB4B, AKT2, CARD10, STK11, EI24, TWF1, CCND3, CCND2, PDGFRA, PKD2, CDKN1B, RBBP4, NOX4, CDC25A, EP300, KIF1B, PTCH1, RASSF1, JUN, WNT10A, NRP2, HSPB2, SERPINE1, TGFB1, PTEN, CDK4, MMP1, SUZ12, TFF1, POSTN, UBE2A, FOXO1, S1PR1, ADAM9, MTOR, UCP2, DMD, GLUL, PEA15, NOD2, SOCS3, NEFL, AKT1, HOXB5, ANG, PRKCD, PTPRD, TNIP2, PDGFRB, IKBKB, AIP, GPD1L, FGFR2, CXCL12, CLCN3, HK2, SFRP2, ACTB, FGFR3, STX1A, WNT7A, SRSF1, ABCG2, AGO2, TRIM32, APOB, POU4F2, YAP1, CDK1, KAT2B, BAX, MFAP4, ADCY6, CCNB1, XRCC5, ARHGDIB, HDAC1, EDN1, HMGA2, ARL6IP5, SDC1, CXCL8, RELA, TGFBR2, SFPQ, SCAI, HES1, EZH2, LHCGR, MAP3K7, LATS2, IGF2, SLC6A4, RUNX1, ACVR1C, DLL1, BCL11A, MMP2, PRKCB, MAGI2, GREM1, NOTCH1, NLK, ETV1, CD68, CRTC1, SNCA, CCNE2, CCNF, RTN4, TICAM2, NCAN, PDGFB, HRAS, PIK3CB, SOX9, CCNA2, CTNNB1, CADM1, PIK3C2A, JCHAIN, LPL, CCND1, ERBB2, RHOA, HSPA1B, JAK3, PSME3, MSC, SOD1, PRKCZ, DDIT4, ZEB2, RORA, ATM, CD226, IL17RB, GAPDH, TLR2, MYB, LAMP1, CDKN2A, GABARAPL1, MEF2A, LAMTOR5, GATA3, VAMP2, TFPI2, KDR, MYO1D, SYNCRIP, RUNX2, GJA1, TBPL1, NKD1, JPH2, CCN2, BMP6, CREB5, ATG5, MMP7, PRKCE, ZAP70, CCL1, IQGAP1, TBK1, CNR1, NPNT, KLF4, CAB39, CXCR6, PTPRO, MAD2L1, TAB3, GRB10, ATG4B, CLOCK, NANOG, RECK, TRAF6, IGFBP5, CUL2, SKI, BCL10, CEBPB, STK40, NCOA1, DERL1, IGF2BP1
